Gene lists read by software from the paper's tables and supplementary files (Rummagene). Names were converted to human gene symbols, whatever the organism studied; row order is not kept.

Genes (53): ABCC6 ACTA2 ADAMTS10 ADAMTSL2 AEBP1 ALDH18A1 ATP6V0A2 ATP6V1E1 ATP7A B3GAT3 BGN CBS COL11A1 COL11A2 COL2A1 COL4A1 COL9A1 COL9A2 CRTAP EFEMP2 ELN FBLN5 FBN1 FBN2 FLCN FLNA FOXE3 GORAB LOX LTBP4 MAT2A MED12 MYH11 MYLK NOTCH1 NOTCH2 P3H1 PKD1 PRKG1 PTDSS1 PYCR1 RIN2 SGMS2 SKI SLC2A10 SMAD2 SMAD3 SMAD6 TAB2 TGFB2 TGFB3 TGFBR1 TGFBR2
Column: 12920_2022_1321_MOESM1_ESM.docx-0-Supplemental_Table_1_Connective_Tissue_Disorder_Genes_Included_on_NGS_Sequencing_Panels
Caption: Participants included patients presenting over a 3.5-year period (20**1**)  Additional file 1: Table S1. Connective Tissue Disorder Genes Included on NGS Sequencing Panels

Genes (43): ABCC6 ADAMTS10 ADAMTS2 ADAMTSL2 ALDH18A1 ATP6V0A2 B3GALT6 C1S CBS COL11A2 COL12A1 COL1A1 COL1A2 COL2A1 COL3A1 COL9A1 COL9A2 COL9A3 EFEMP2 FBN1 FBN2 FKBP14 FLCN FLNA LTBP4 MITF MTHFR MYH11 MYLK NOTCH1 NOTCH2 NOTCH3 PKD1 PLOD1 PTCH1 RIN2 SLC2A10 TAB2 TGFB3 TGFBR1 TGFBR2 TNXB ZNF469
Column: 12920_2022_1321_MOESM3_ESM.xlsx-Supplemental_Table_3-Unnamed_4
Caption: Of these, there were four ACMG-classified pathogenic and six likely pathogenic variants. In addition, **3**  Additional file 3: Table S3. Genotypic and Phenotypic Profiles of 100 Patients Presenting for Suspicion of Heritable Connective Tissue Disorders

Paper: PMC9344629
